Paper: PMC10983874 (part 3 of 7)
Source: Rummagene, which extracts columns of genes from supplementary tables. Genes are given as human symbols even where the study used another organism, and not in the table's order.

Column: media-4.xlsx-Random_Subsets-Set_3
Genes (2277): SPMIP2 EPB41L4B PARP3 PRKCI GDI2 SPPL2B KCNH7 MCM9 MMD CMTM3 FSIP1 NOTCH2 FRMD3 CINP ZNF229 RAB40C NAALADL1 PARP4 ANLN KCNK10 NEO1 DBH ZNF154 PTGIR ATP10A RUNDC3B ZNF3 CLDN12 SP3 TBC1D1 DUSP2 MVP RFC1 USP53 PELI1 ZNRF1 TRIM65 TLR6 GNGT2 SNAP25 TFAP2C ZNF280D IQGAP1 MRC2 TMEM125 DPF1 CDC45 SUB1 ZFYVE27 KIF2A TAF15 ZNF629 ZC3H12C TRAPPC5 ANO3 ARL5A UNC13C KCNMB1 CNOT12 ARHGEF12 VSTM2A ARHGEF40 ZFHX2 DOCK8 FNDC5 CCDC88A EIF2A ZNF326 ROR2 USP15 FBXO6 NXN RAB1A PTBP2 SAMHD1 PNRC1 TTC8 HAUS4 SLC35F1 RIMS4 GPC6 WFDC1 HAUS7 AKAP8L FBRSL1 GSTM4 LARP1 PPM1M RTF1 BRAP MMP16 ZNF385A PIM3 XAF1 CPXM2 ROGDI TBC1D2 DENND1C MAFB NAB1 ZC3H13 SV2A MAD2L1BP AFAP1L2 ZFP36L1 ARHGAP27 ENAH CARHSP1 ZSCAN5A ZNF831 MEIS2 ZNF700 HMGN2 ALDH3B1 HS3ST1 ZNF200 NOC4L SEC63 BRI3BP PCF11 ATF3 RNASE6 RABGGTA C5orf24 SNTG2 LRRC40 TTYH2 FBXL22 DEF8 UBE2G2 FRAT1 PREP GNB3 MYL12B RALB ALCAM NUDT4 MTAP FAM117A CAMK2N2 BEST4 SLFNL1 ABHD6 FBLN7 LRCH3 CUX2 ARHGAP31 DAZAP2 ATP6V0C ERRFI1 ZNF334 CAPN11 PEBP4 DCP1B ZDHHC22 CNKSR1 FAM194C SHMT1 SENP5 DAB1 TP53BP1 PTPRN2 FEZ1 GORASP1 MBP IKZF1 ADAM10 SGTB SLC38A4 SMYD4 XKR8 ANXA4 TMEM91 TMEM106B DENND4B TNFRSF6B TBC1D4 TRAPPC4 ZBTB37 TMBIM6 ANKLE1 ZNF536 GPR161 SNRNP200 WFDC2 NRAP PCDHB13 ZSCAN20 FXYD6 MAT2B SORL1 RAI1 COPS8 KCNT1 ALDH1A1 MNT AFMID PPA1 ZYG11B CHKA GPM6A C2CD2 NETO1 PEX5 DDAH1 EZH1 PODN SMARCA4 DSTN NAA50 BAZ2B SS18L2 TEAD2 MAGI1 MYO10 RHOQ AHSG CYGB DLG3 ULK3 MAPKAPK5 PTGR2 ALDOC THUMPD3 SRSF2 SNRPB SOX30 ZNF233 PACSIN2 NDFIP2 SAG LRRC4B PRLHR LRRN2 TC2N RAD54L ZNF709 GAK LCAT OTOF ADAMTS6 ADAMTS18 FBXO44 APBB2 NRP2 CEP192 MLF1 ELMOD3 SORT1 TXNDC11 GRIK5 HEATR3 VWDE NRG3 GPR153 TEX264 STAT5A ZNF276 TRIM6 SIGLEC14 LYVE1 ANK2 CD38 DSCC1 WASF3 THY1 PEPD AJAP1 HNRNPH1 RNF150 STARD3 DNM1 SLC4A3 OR2AG2 FAU ARRDC3 SYNGR2 ADK ATF7 KCNMB4 NUP107 MTA3 GPD1 COL4A2 SDF4 UNC80 SIK2 TMEM144 HMSD SEMA6D SLC14A2 TGFB3 PSMD10 ACY1 ENPP5 MSI2 BRF2 SAMD4A THBS4 NEK6 AKT2 COL4A1 CX3CL1 AACS ASTN1 VWC2L TRAK2 ANKRD12 KDM5A KNTC1 GRIN3A RACGAP1 DCTN1 WDHD1 GABPB2 UBFD1 KCP STARD5 RPAIN SETDB1 SHPK ZNF589 TRANK1 TOP6BL GALNT3 NLGN1 POLR3A PRDM16 RFC2 ARX GRIK1 SREBF2 KPNA2 SORBS1 IFI35 UBTD1 ZNF74 LILRB3 CTNNA2 DPH3 DRC10 HEATR6 HECTD2 ZNF365 PABPC1L2B RIN1 SRRM3 SLC37A1 WDR47 CSTB GOPC SLC13A3 GFRA1 TFE3 GXYLT1 ADD3 EPHA3 PACRG ANKRD16 LCP1 NOL4 RAPGEFL1 ARPC5 ADAT1 ELFN1 SMO NEK4 HS1BP3 ANKFN1 GAB2 NECAB2 HCRT PI4KA ATRNL1 NXPH2 TGFB1 SPINK2 EVI2B DCAF6 CDCA3 APOA1 USP43 EXOSC1 FLNA CMKLR1 TAGLN3 BATF GPR108 TCTA SRRM5 TGFBR1 JMJD1C POU4F1 MLXIP MYCBP2 HCN3 FOXK2 POFUT1 OPCML SYT2 GPR107 TRIM56 POLR2F MED20 C1RL COL8A1 TJP1 MDGA2 CENPK LMO3 DNAJC6 MRAP2 LHPP GRIN2C NDRG2 PADI2 TRIM47 SNTB2 CUTA CNPY3 ARHGEF6 ZNF529 RHBDF2 LRRC8A NEB SH3TC1 PPM1A CHRD F2RL1 KLHDC8A ABCC8 CEACAM21 GMCL1 L1CAM CPNE7 ABCC9 ETV6 MX2 FLRT2 DYRK2 XKR6 LGI3 CDCA4 KCNH2 INO80E SYT11 APBB1IP SMG1 PANK1 RBFOX2 ADCY7 NHP2 ENOPH1 PTGS1 RLF PLOD1 PTH1R UCHL5 CNOT7 DKK3 MED13L DLGAP4 PDCD6IP CTXN3 AKR1C1 DPEP2 NGEF UBE2Q1 C1orf141 SIK3 ZNF273 PRCP SRBD1 PPM1G ARHGAP44 SOX21 VEPH1 CLTCL1 SRPK2 TNFRSF25 RBM5 ZFHX4 STT3A KCNIP2 FLOT2 TEKT5 RAPGEF1 AMPD3 PSMC2 ZRSR2 CNGB1 TAF4B CRYGD JSRP1 HSPA8 HAS2 TCIRG1 C3orf22 ODF2L CEP63 IL21R IER5 UBE2V1 CSPG4 HUS1 MORF4L1 SWAP70 ABL1 SAMD15 SERPINF2 ATP11A ELL2 PNKP EPHB2 NPFFR2 RHPN2 DMRT2 PLA2G5 ZNF497 ARHGEF10 SBNO2 GARIN1A C17orf100 TRPM4 ACTR3C KCNV2 LGI1 CYP4Z1 CAMK4 FNBP4 BRD7 TM7SF3 BTD JOSD2 TRAPPC6B NEDD9 CNTN3 TBC1D22A SLC29A3 RELT TMEM51 USP32 GPR137 SVOP ZNF555 EPDR1 PHACTR1 GPM6B MAP4K1 LHFPL2 CTSK GTF2F2 AGBL2 TMEM132C PRICKLE2 DPY19L1 RASSF10 PSMC4 CRYBB2 MLXIPL MXI1 CRELD1 CTU2 SLC41A2 OSBPL9 SLC38A1 RBM8A CDK10 AQP11 FERRY3 DYM AP1G2 ABCA7 TRMT11 NBEA CGNL1 ARRDC5 ADIPOR2 SYP NUCB2 PDZRN4 CCDC88C PLXDC1 LCN12 SCG3 LAMB3 CHRNA1 MLX FBN2 ZNF521 CSPP1 IFT52 TMEM81 PRPS1 MED23 CDC25B ANKRD24 SCUBE2 MMS19 MUS81 SERPINI2 POU3F2 RAB11FIP3 FSD1L PTPRH TIMP3 MAL SCN1B ITGAL ELMO2 MCM5 SPRY2 NAT9 DPF2 VAMP2 SUV39H2 ZNF483 VAV3 TSPAN13 GRIA1 EHD2 LRRC8D SLC38A9 PLCL2 CDYL2 CHLSN KIF17 PSIP1 MTSS1 GPAA1 RBM12 SNAPIN SLC7A2 UBE2D2 DPT MEGF10 ADAM12 HIPK2 FAM110C RALYL TSHZ3 SPIN3 LDLRAP1 MS4A6A CA9 LRP4 PTPRK EDNRB TPM3 CUEDC1 KIRREL3 SOHLH1 CAMKV SYT12 SFTPD GUCY1A2 VCL TTLL11 TMEM145 AHCTF1 PHKG2 CHAF1A PTPRE GALNT13 RSPH3 C1QTNF4 JUP ADCYAP1R1 BLTP3B MSH4 FANCA SRGAP3 SNX18 IGSF3 ELL GLT1D1 VEZF1 APOC1 ADARB1 KCNK12 IQSEC1 P4HA2 NEDD4L EFCAB5 ZFYVE28 OGFRL1 PARVB LRP1B RAD51C SOX9 SOX6 LTK CASZ1 EIF2AK4 RPUSD1 CELF1 GNB5 NIN TMEM50B NRG2 CDH8 MMP2 SLC26A4 EXOSC3 ZNF652 ITGB8 STX1B SIL1 CYP2C8 ATP2B1 TNFRSF14 TEX15 PBX3 MPZL1 KLHL26 STK11 ARCN1 GNG4 HSF2BP CASD1 CSGALNACT1 MED10 LY75 ZNF774 TOLLIP CASP7 UBE3A BNIP1 ITPRIPL1 ZNF311 NUDT22 NHLRC2 PAQR4 JOSD1 STAMBPL1 DNAJC12 LLGL2 MIB2 CCT7 TMC6 ANKHD1 CALCR DCAF12 CHST5 CRYBB3 PTPRR GEMIN8 C1orf198 SH2B2 LGMN RALY DLX5 SLC27A1 RAI14 SLC39A10 PDS5A ARK2N ZNF143 TSPAN2 UBXN10 BCL11B DDX54 KIAA1958 CNTN6 EPCIP NKIRAS1 DRC12 PPP1R12C DDX11 ARMC2 MLLT11 NWD1 PCSK4 POGK ZNF580 PABPN1 FAM107B PRRT1 SIRAL2 PCDH20 GPR6 ANXA6 SFN TEK ERF AP2A2 ZNF692 PNPLA2 CLASRP MYBBP1A PAQR6 SMPD3 IL17D PDGFA POU3F4 DHX32 NOP2 SLC2A5 STRADA L3MBTL1 GPCPD1 IZUMO4 CCNE1 LDLRAD3 TMEM47 GJA9 CD4 ESYT1 RCBTB2 TMED8 SMS GGNBP2 HTR1E PELI2 RASSF4 CDC42EP3 ACAN ENGASE CARD11 SAA2 SGPP2 PIP5K1A HEPH GLCCI1 C1R ZMYND11 UBE4B SPTAN1 UAP1 ARPC1A CALHM1 R3HCC1 ETS1 ZC3HAV1 PTGES3 NPEPPS E2F6 DRC5 MMD2 PIP4K2C ZSCAN30 AHNAK2 OPN4 MEF2B PIP5K1B CLU ZNF708 IPO7 SIRPA OLFML2B ZNF333 RHEBL1 KDM6B MAPK13 DNTTIP1 CHMP1B OTUD7B EYA1 TMCO6 AK7 SLC7A11 TMUB2 NENF BAG5 FAM149B1 DNAH11 RIT2 HIRIP3 UBIAD1 SSR2 TRIM5 FBXO46 TSPAN33 FAS PRSS27 NMI CDK5R2 CLEC2D TMEM198 DHX16 AGAP1 ATP13A2 JAKMIP1 SMOX KLHL24 CRELD2 ORAI3 POU5F1 RDX DNAJC27 AHDC1 CAMK2B THOC7 TXLNG SCMH1 TSNAXIP1 ZNF627 EEF1A2 LCTL SLC39A3 GTF2H3 KSR1 BIN3 ST3GAL3 NPTX1 PPT1 PRKCQ MARK1 ADRA1A GRIN2B MND1 HBQ1 GFRA2 BOP1 COL9A3 IPO5 TOX3 WIPF1 SLC22A24 GRK6 CHST8 TLE6 HIP1R ENTPD4 RABIF PFKFB4 ATXN7L1 RBM34 PHF20 TXNL4A SRRD UBE2M FAT2 SYTL4 TLE3 NTAN1 AMZ1 MTMR10 GOT1 SPTBN2 SLC22A17 RASD1 CNTNAP1 CSNK1G2 ACTR1A EIF3K CELF2 STK25 OSBPL10 MFSD11 ANKFY1 CELA2B CKAP5 LPL SLC7A6 SCN9A ERAP1 SIN3B SYCE2 USP45 PLEKHG4B TTC3 SERTAD4 RBMS1 JAM2 SERINC3 P4HA3 PLP1 EWSR1 TNPO1 VIPR1 CORO2B TRAF3IP3 SULF2 ZNF433 CACNG5 CD244 STRAP CTSZ OTUD3 AKTIP HAPLN4 MOXD1 ALOXE3 KHDRBS1 SCARB1 CIDEB CAND2 AGPAT3 SHANK2 ZC4H2 ADAM22 CDC42EP4 TRIM36 LEKR1 UCHL3 TDRD1 CLK2 ATF1 PMS1 SPECC1L INHA VIM PAN2 SLC22A6 NUAK2 PDE8A SH2D4B TSHZ2 SORCS2 PHKA1 NRIP3 EFNA4 CC2D2B NCAM1 KCTD7 ITGAX ATF5 FIBP ANKRD13B IER5L HPCA SRM LRRC20 COL23A1 SIPA1L2 USF2 FLT3LG ARID3B VSTM2B SLC22A8 LGR5 SLMAP LTBP1 FOXG1 SEC16B APLNR FOLH1 NIPA2 HORMAD2 CHD5 BEND5 TLCD1 TACC2 HUNK RNF216 PAX6 C11orf96 DBR1 LAMB1 ZNF471 LAYN S100A14 PRPF40B TLR8 SRGN NCDN KCNB2 ANKRD18A ARHGEF16 APPBP2 EEA1 PNCK CLSTN3 SNX22 CEACAM19 TMTC2 NINJ2 ZIC2 FBXO25 PLXNC1 SLC6A9 RAP1GAP2 LONRF1 LIPA LOXHD1 HCST TTC29 PPARGC1B FBXO41 CD68 DHX37 CDKN1A NFIC PHC2 WNK2 NUP50 ALG1 LIN37 WIPF2 BTBD17 PRKAR1B GRB2 CTSF MTMR3 KLHDC4 SERPINE1 CCDC57 FGFR1OP2 MTUS2 SYNGAP1 RERE SETDB2 CXXC5 PPP1R1A PTCHD1 CACNA1G SH3RF2 RGS10 ISYNA1 ATP2A2 RECK ZNF184 PLCB3 SEMA6A SNN TMIE GPN1 IFFO1 PAQR8 CADPS PPP1R1B DUSP8 TMEM86B AEBP2 SLC16A10 ZNF665 COL4A3 ELOVL3 SEC14L2 SYT9 CPO POP4 FKBP4 N4BP3 TRA2B NHS SH3BGR SEMA6B KDM2A GNAI3 TBCK MCTS1 CYP2J2 RNF187 SPTBN5 APBB1 SIRT7 POLR2C CHRM1 MATCAP2 SSBP4 CYP2E1 FKBP11 POU3F3 NOD1 HRH1 SPCS1 PSME2 ADAMTS7 FRAS1 SPARCL1 AXIN2 TNPO3 PIM1 DOHH BRSK1 EIF2S1 C1orf122 DRD4 DLG5 YWHAQ BICD2 TRIM3 CASP8AP2 ZNF772 NT5C1A IL1RAPL2 TGDS ARHGEF33 TMEM171 GARIN5A LRPAP1 PPP1R3A FOXF2 EFCAB10 FZD9 COL9A2 NFATC3 EIF2S3 ZNF846 WDR24 PITPNC1 USP38 EIF4B ARSD HS3ST5 RCN3 BEND7 TRA2A SH3GL1 PEX19 MTHFR PPFIA2 TTC27 GALNT8 ACSL4 CTTNBP2 PPL ZNF579 PLA2R1 CES4A ORC6 NRCAM GSTO1 PYROXD2 FA2H VSIG1 NBEAL2 ZCCHC3 B3GALT6 TFIP11 TNFSF12 TP53TG5 PIP4K2A FZD10 SAT2 FSTL4 ZBED5 CD7 ANKRD39 CAPN14 CTCF EPHA6 IMPA2 RTN4 PALM3 INPP5D AMDHD2 MFNG PDS5B SULT1A1 LMF1 IRF9 TNIK CFB DNAL4 FXYD2 HAPLN2 ZFTRAF1 EGFR DHPS AHNAK FGF1 SDK2 PAK2 DCAF15 CTNND1 BCAS1 ATIC ARHGEF2 BACE1 RAPGEF6 CREB1 OSMR PAK6 DPYSL2 SGMS1 NSUN5 RAC2 POLL CIB2 PPP1R7 HDAC4 POP5 EPS8 CARD14 PEAK1 KCNC4 TLE1 GINS3 SH3GLB2 PEX2 MAN1A1 GNLY ZNF2 ARG1 ZNF285 ZFAND6 PKNOX2 TMEM98 SYN2 ABCA8 STXBP2 HES1 PRDM4 EMB ZNF384 ASPH SGCE SETX LIPI SLC12A9 DTX1 DNAJC5G PCGF6 LCA5L WDR26 ZBTB4 RNF128 PRC1 TMC7 LRRC41 RXRA JUNB MOAP1 SGIP1 FAT3 EHD4 NTNG2 TTC12 MAP2K5 EHBP1 WEE2 ZNF236 HS6ST1 DCST2 PPP1R16B GZF1 VCP CUBN E2F1 DAPK3 DLEC1 CD47 NTM USP49 ZNF564 COG5 GALNT7 FBXL7 SRA1 ANKRD46 TMEM86A GTF2IRD2 SORCS1 UNC93B1 PRMT8 UNC119 MYH11 CMIP UBAP2L SON PTMA DBX2 CNRIP1 LMNB1 ZNF219 RFFL SMTN CDC7 ARK2C HRK RFWD3 CCDC47 GPR26 TMEM59 NR4A2 ROS1 ARMC8 VMA21 SKIC2 ROBO2 KBTBD6 REN STK24 CLN5 GPT KLHL35 DNAJB12 CDYL C21orf91 UGP2 SUGP1 SCAMP1 CD300A DCPS GRB7 LIMD2 NME5 MAP3K12 SHD SLC24A2 ENDOU KCNN1 KLF15 CBLN2 SLC35C1 ADAD2 RGS9 ALG9 SPATA13 CHID1 TUSC1 TMSB10 BEND6 EFNA1 ZNF573 SUMO2 BAP1 IRF7 PLEK GNG3 EZH2 INTS4 GAMT WNT7B TMEM63A RAB11FIP1 LONRF2 RPA1 NCOA7 CCDC82 SETD6 THSD1 LMBRD2 IL20RA FRMD6 STX11 WDR5 YTHDC2 PRR5 SCRT1 LMF2 BMAL2 MMP14 DEGS2 CELF3 MAN2B2 PKD2L2 POLN ZNF207 CRADD PIP4K2B VLDLR NHSL3 SPEG MSH6 MYLK4 LRRC49 HDAC9 ENPP6 RIMKLB GABRB1 BLCAP CPEB1 NOL3 MBD1 ETNK1 PLAT KPTN CNTN5 RAB4B WIF1 NUP98 TUBA4A ZNF804B ATN1 SERP2 CAPN13 KLHL12 LARP7 ZNF160 TRIM26 KCNS1 SLC12A2 TG TTC13 GLUL LDB2 PSMA4 IPPK ISG20L2 SRCAP RAD9B CDR2L PCDH15 FAM193A HSD11B1 CASP1 EXT1 BSCL2 TLE2 DIDO1 ATP8A1 LHX6 CDC42SE1 NEK10 BTBD3 CLDN7 DNAJC5 ZC3H4 KY STX10 PCDHGA3 ULK1 RNF214 ARRB1 GSTM3 ABCG1 AFF3 RAB36 MYO18B DLG1 MBD3 TNR DMAP1 NMU NACC1 ZNF677 MYO1F WNT9A SMARCD1 CYP4F11 CAMKK1 DUSP1 MAEL RARG CSNK1E GNA15 SLC35F4 TMEM231 PIGS ZEB2 CRYBB1 SLCO3A1 DOCK10 RINT1 CPXM1 CIC KCNQ1 WWP2 KCNQ2 PRKCB HSP90AA1 LTA4H RPGRIP1L POLE3 CTDSP2 PILRA SEMA4B RAE1 PSMD8 CDK6 RASA1 HTR3E MCRS1 LAMP2 MAP2K1 SLC35F3 ZFP36 ITGA3 ANKRD7 XRCC6 SET TGFB2 B9D1 MKNK1 ARFGAP2 STK38L PLD1 STIL CLEC4A ITSN1 CDR2 FGD2 PIGK SH2D3C ATP6V0B ATP9A SLC38A7 PNPLA5 TRPA1 NCAPH2 C14orf132 SLC4A2 ZNF581 WSB1 KRT5 MDFI WNT6 VPS53 TOR2A LCMT1 UPK1B LCNL1 MFAP3 HMGXB3 STON2 ZNF486 ZC3H14 HERC1 CXCR4 IFT88 CSF1 UBN1 FGD3 ZNF525 SHISA9 PXT1 VCF1 SLC38A6 DRG2 MPRIP RGS3 GYS1 ZNF678 KIDINS220 ENSA ARL9 CACNA2D4 AOC2 CEP170 ADAMTS10 ZNF165 DDX47 PPRC1 PLXND1 PFN2 POC1B ZCCHC9 TMEM59L LYN PLEKHA5 ASCL2 CSNK2B ZNF230 CPEB2 RAP2B MED26 PLIN3 NAA40 LENG8 UEVLD PLOD2 DOCK4 NUP88 PPP3R1 UROS SENP6 ADAMTSL2 HRH3 GALNT10 UACA TTC9C SFT2D1 HEXIM1 CARD6 INSIG1 ABCF3 HMG20B TMEM64 POU2F1 ST8SIA3 CSMD1 RFX4 SIDT2 DOCK5 CHAC1 VTI1B PEX26 ARHGEF26 TSPAN15 ENTPD2 MST1R SEMA3D GIGYF2 CHRM5 ELOVL2 ZNF235 HKDC1 ARF1 PACSIN1 TFEB SUMO3 FBXO22 ZBTB20 EFHC1 SYNPR RPRD1B CD33 NME7 CLEC12A VPS26A PAX7 UNC13A SHANK1 ERBB2 DUSP14 ABLIM1 KALRN FSHR GRINA CYP51A1 CYP19A1 TUFT1 RIGI TMEM25 PNMA6A CRYM BDKRB1 ZNF512B SIGLEC10 PIKFYVE LIMD1 HDDC2 PTPN18 CALM2 TXNIP NMRAL1 SOCS5 VAMP8 PFDN5 MORN3 BANK1 MAD1L1 PDLIM4 ACOX3 ATF7IP2 MED8 ERP29 AMFR HSD17B14 ANKRD45 SMAD1 RHOBTB1 RBM11 C8orf76 TPX2 RNFT2 NXF1 IRAK1BP1 SETBP1 RIBC2 PSMC3IP RFPL2 PSTPIP2 ANKRD13A PDGFRL RGS19 UBE2QL1 MOCS3 PCIF1 FAM3A ARHGEF1 ACVR1B CLEC16A CBY1 CCT3 WNT10A ZNF598 ZEB1 CYB5D1 TMEM150C CIMAP1D KIF18B UBE2F RNF207 CYP1B1 IFT172 ALG14 RHOA MUC1 AMH RBM26 SETD7 NHSL1 BLVRA HEPACAM SNAPC4 CREG2 CNNM4 KDM3B SCHIP1 DGKB DOCK9 DNAJB11 LMNA CNPY2 LRRC4 ZIC4 ADAMTS4 BCL6 THAP5 GRHL1 CACNG3 VAPA PGAP2 HNRNPM UBA52 FAM81A TPST2 SUPT7L ZNF48 PGPEP1 CHIT1 GPI ABCA4 ARFGEF2 EXOSC5 JMJD6 DHRS3 RELB FGF12 RS1 ELK4 CD69 RNF182 SPOCK1 DENND4A HSPA1A BAZ1B BCAR1 SEC24D CARM1 SMAD3 SAMD10 MAP7D2 NPEPL1 CABLES2 PURG MESP1 DKK2 MAP6D1 TIPRL SRGAP1 EBNA1BP2 CPNE5 REV3L KLC2 MESP2 EHD1 TECPR2 ZNF784 ZDHHC12 EFNA3 SHF PYDC1 FYRD1 EFEMP1 TMEM176B RASSF5 GGA2 HAX1 SAMD8 POLR3F GABPA C9orf43 GABRA1 UBE2G1 DENND1A COL13A1 FAM184A ABR SLCO1C1 RAB9B UFSP2 TSLIG3A MPP7 ATP8B1 LBH ZNF558 DYSF PCDHAC1 STON1 HEXB SNAP23 BBS2 TMPO SMAP2 CRY2 FHAD1 BATF3 SLC6A1 L3MBTL4 CEP350 PITPNA OXGR1 LSP1 GALE ALS2 FAM76A EDF1 UPF1 PABPC4 XYLB C2orf81 GDPD5 LRP10 DPP9 CIDEA RNF135 ATXN7L2 NF1 PLEKHA4 SPATA22 SDCBP ANKRD27 SLTM LNPEP FTL TRPC4 ZNF135 NUDT10 GCH1 NCOA1 HIGD1C TUBA1A NOXA1 MAPK3 FBXO21 ARMCX5 RBM7 DYNC1LI1 PPIC NAE1 LUZP2 KCTD21 GPSM1 TM2D3 ZBTB44 RDM1 HMOX2 DCAF17 UNC45A ATP6V1G1 PRKCE ZNF703 PPP4C PDCD5 OSGIN2 SLC45A3 SLFN12 SMURF1 FGFR3 CHN1 ZNF639 ZNF382 DAAM1 OSBPL5 CD70 IPO13 NEDD8 GRIK4 PTPRJ ZBBX ATP6V0E1 IFI6 ATP2B2 PIAS1 TRPV2 BCAS4 WDR54 NMNAT1 ELOVL5 FZD6 RETSAT POLR3H TRIB1 HR MEF2C ZNF671 MAP7 JAK3 BCAT1 C11orf68 CBLN4 ARAP1 DGCR2 DNAJC25 TMEM9B SMAD6 PLSCR1 SLFN5 PCMT1 BRD10 MOB2 CELSR1 PM20D2 FHL2 CECR2 FAT1 PCBP3 B4GALT6 DCLK1 CALM1 AIF1L GNG13 RHOBTB3 DLGAP3 BRD9 CD164 BMPR1A MTF1 ARL11 BMP4 GLIPR1 GNG7 RBMXL1 CADM4 SLC41A3 ACOT1 TCF25 NLK IFIT5 NOS2 SRSF5 GAL3ST4 ACBD7 SIGLEC11 MGRN1 FBLN2 LRCH1 PDLIM7 EPB41L1 PNO1 CD72 RHPN1 CKAP2 TNFRSF10C ANGPTL4 PRAM1 BMPER IKBKE ANGPTL5 SECISBP2 RAPGEF3 SKI PARP9 RBX1 CHMP7 PIK3R6 GTPBP2 CFL2 SASH1 ERBB4 NNAT COL19A1 SORBS2 ZNF251 TRIM8 STARD9 RHBDL3 TRIM59 GYG2 REEP4 FITM2 SMAP1 CATSPER2 IQSEC3 RWDD2B NCKAP1L AAMP NUFIP2 EPM2AIP1 QPRT PPM1E ORC3 CAMKK2 LFNG TTLL1 HNF4A MAPK12 TSG101 DIO2 EYS UBE2K PTK7 HP CLIP4 STOML1 GOSR1 NDRG1 CFAP263 APOBEC3C ARID5A CTXN2 APP RAB42 LIN7B CHKB SUSD5 COTL1 TIAL1 PLA2G4C CCDC9 SACK1H CCNDBP1 TLK1 TAC4 C1orf162 TYW1 PUF60 KIF6 ASB1 CPSF2 TMEM44 CABYR MOV10L1 MTMR4 MYSM1 FRMPD4 NPHP4 C9orf85 ARPP21 OSBPL8 RNASEL ITPKA TLE4 TRAF3IP2 KLHL8 NT5E NPAS2 TRIM9 PRR16 SAR1A MOCS2 TMEM129 GLIS2 CORO1C HECTD3 ALPL TMEM203 RND3 NANS ORMDL3 PHIP PMP2 INPPL1 RNF212 RNF112 LGR6 PTCH1 CDK16 GABRA6 GLIPR2 SERPINB1 IDO1 DERL1 FGR CD37 SBNO1 TARBP2 ARIH2 CST3 FGF9 DCLRE1B CXXC1 CIRBP CHPF C2orf76 TRIM29 NDST1 ARMC6 RSPH9 CNTN1 FUT2 LILRA1 LARP1B THRB MED22 ARHGEF10L POP1 LRRC2 SLC16A9 LPAR6 SPPL3 GGCT NSF ATP2C2 QTMAN MAG NAGLU DORIP1 CGREF1 SLITRK4 RBP4 RLBP1 ESRRA COPS3 B3GALT5 MDGA1 COL10A1 GPR61 AGL DGKI SEZ6L DYRK1A ZNF274 KCNJ8 ST3GAL6 PLCXD3 PDIK1L NRSN1 KIF3B GMPPA ZNF575 TMBIM1 SPATS2 C1orf87 ZNF783 CALN1 TCFL5 CHST1 SNX3 SYK ZNF672 TRIM2 DISP1 ACER3 CTDSP1 AHSA1 VEGFB MPP3 ZFAND5 C5AR1 FOXH1 UBE2Q2 EXOC4 DDB2 FMNL1 TTC9B BIN1 COL16A1 SHISA4 NAV1 MAP7D1 IGSF21 USP47 SLC7A10 SNED1 MAF FANCL CLSPN PMVK NOTCH1 CMTM7 RAB6C SH3BGRL2 MADCAM1 C1orf54 PMM1 HFE FOXO3 PPIL4 TMEM170B PRDM2 GSPT1 UNC5C HOOK1 ANKMY2 EIF4A1 TRERF1 KCNK9 CCL2 RNF32 CDCA8 IFT54 FAP AGTPBP1 PTPRB PEG3 CNNM1 HMBS DFFA SLC12A8 NTN1

Column: media-4.xlsx-Random_Subsets-Set_4
Genes (2282): TIPRL GNPDA1 NPFFR2 NUDT10 CORO1A EFNA1 STK39 FREM2 CDC7 HEATR3 KRT5 RASGRF1 RNF166 ST6GAL1 SCRN1 VOPP1 TC2N LYL1 SLC45A3 ANAPC16 ARHGEF18 SVIP SERPINE1 BEST1 SLC17A6 TTPAL TBC1D22B CRYAB KCNMA1 RAB27B MT1F CHRNB1 GMPR2 RAB10 PHLPP1 HR SNX29 NFATC3 DNAJC5G VRK3 VGLL4 RBM7 FSCN3 LZTS1 SUB1 INSC EEF1D PLOD2 SAMD4B KCNA1 COTL1 AQP11 NBEA UBE2W PLCL2 SPDYE6 MACF1 ARHGEF12 SEZ6 NSUN5 CLDN14 ABLIM2 LPAR5 KANK1 NHSL1 GREM2 OTOF MICALL1 LEFTY1 MORN1 PRTFDC1 CDK16 RPE65 SCYL1 ATMIN NRF1 MYCN ZSCAN18 BBOX1 IMP4 SCAI SH3BGR SLC12A7 ZNF324B RBM11 PTGR2 CLOCK GNG8 RNF4 RUNDC3B EXOSC4 RALB ACE CSPG4 TNRC6C TNFSF14 C1orf74 ELN EML4 MICAL2 FMNL3 SLC11A1 FAM53C SHC1 TTC23L GNAQ RRP8 SNAI3 HNRNPL SLC1A2 FAM194C TMED9 MRAS RASL12 WDR20 DPH2 IQCH HMGXB4 PIGK BRSK2 MEIS3 CYGB AACS MPPED1 CSNK1G2 NAPEPLD NTSR2 GAB3 IGSF11 FOXO3 STARD5 QPRT POP5 HSD17B1 RNF20 MAP1LC3A MAMDC4 DGKI ABHD6 HABP2 TAB2 PDLIM7 PCDHA10 RINL RNF19B ZCCHC3 CYFIP1 ATN1 TMC5 TMPO LTBP4 GNG7 PNMA1 PELP1 TBL2 DOK5 ALOX5 UCKL1 UBP1 BAALC DOCK4 TCTN3 ZNF592 SGCZ NAA50 FBXL15 GNRH2 NBEAL2 USP20 FUT2 TRIM73 RGL3 NNAT C6orf141 JAGN1 AHNAK KBTBD4 IL17D HERPUD2 AFMID NXNL2 OSBP2 ASS1 CACNG3 PKNOX2 GPAA1 GNB4 ACOT12 UBE2V1 SLC12A2 LGALS4 ADCY1 RNF222 PCNA TBC1D2B OXTR CAPN2 HSD11B1L TPD52L1 C2 ZDHHC22 FANCL ACTR6 RASL10B SHH MEN1 GNA12 LEKR1 GPATCH1 SBNO2 CD200R1 DEPDC5 MYBPHL HCRTR1 OPRM1 AKR1C1 AKR7A3 MYO16 LLGL1 SPEG EGLN2 MPP2 SYT7 SPTLC3 RHEB AP1G2 ARL6IP5 PRPF6 CCDC88B ZGPAT LRPAP1 TRPA1 MAN1C1 SH3BP5L MYO1E ITGA3 IFT56 MKNK2 ASB3 TLR1 NR0B1 DOK1 CSTB TBC1D14 SMG5 OR9Q1 DUSP19 KLC4 OBSL1 JAK1 CFB PTPN9 PEX10 FNBP1 EIF4E1B MAN2B1 HMGA2 ITPRIPL1 CERCAM ANKRD36 PLEKHB1 SYNE1 PSMB2 POU2AF1 PPME1 ATE1 FLYWCH2 EHBP1L1 NDRG3 MEF2C DNAH11 ITGAE SGK1 OR2AG2 ARHGAP28 MYSM1 DENND5A DYM KCNJ4 PHIP ITPK1 LIN37 ZDHHC5 TAF7L UBE2S WNK2 BBS7 NCAM1 ANG CLTA LARP1B CHUK DCUN1D2 TNFSF13 LYVE1 TMEM151B FAM180B COG1 RASSF1 F2R B3GAT2 FCHSD1 CASP2 TBC1D13 LRP2BP RDH12 RIMS3 CAST SLC6A20 HELLS HEATR4 DIAPH1 MAP7D2 TBCB POLR1E WNT2 ESYT3 PLCB3 ADPGK AIRIM GMCL1 TMEM63A EXOC2 SPATS1 ALDH1A1 KDM4C NEDD1 BRCA1 C1orf54 IPO7 GRIK5 OLR1 UNC13D PRKAR1A STAU2 OSCP1 POLN S1PR5 SRRM3 PSMD4 SH3PXD2B COLEC11 POGK SLC44A2 NBAS ZNF513 CYP2E1 PCDHB5 DAGLA DPYD HIF1A MYO1F PLXNB2 ANKRD26 INPPL1 PCDHGA12 POLR2K PITPNA LMO1 FAR1 ROR1 OLFML2B TTC1 MAP4K2 ITGA4 ZNF304 GTF2IRD2 SYT17 PIP4K2C PTGR1 SYNCRIP ZDHHC23 FKBP1B SIPA1 GFPT2 FOXN2 MAPK4 SUV39H2 TXLNA STEAP1 ACTN1 CKB CFAP96 TLL1 NFYA RAPGEF5 DST COG4 C12orf76 SLC1A5 POLR2F CNTN2 BNIP1 TNIP1 ATL2 DOCK8 LRP10 GLTP EHMT1 AHNAK2 TRIM2 C3orf22 MSL1 RAD9B ESR2 TSPAN2 IL17RA TFCP2L1 ARL5C NFE2L1 DBX2 GABRB1 PCDH19 DGKA CDHR3 ARHGAP30 NUDC UGT8 DCP1A CLDN1 PARVG HMGA1 OSGIN1 ENTPD2 JAK3 RBM5 LRRC37A AMPH ARHGAP23 ATP6V1C1 SCUBE3 ARPC4 SCAMP1 S100PBP CSRNP3 MBOAT1 CNRIP1 E2F3 TOX AMN1 UBAC1 FNBP4 HYCC1 CLUL1 IL17RD PLEK PPIA ZNF207 FOXRED2 ADCY5 KRT17 PPP1R3A IL1B PCSK6 RAI14 RAB40B ECT2 PTPN22 FOXG1 PPP1R1A CPE TIGD5 RASSF10 ITGA7 CCT8 TM7SF3 ENO3 WDSUB1 GALNT1 CBX1 HRH1 SIGLEC14 TXN ADAMTSL2 MYH10 CRELD2 EPHA7 ZNF141 MMP14 BUB1B PGAP2 BRD10 TBKBP1 SPATS2 ZNF146 BRPF3 ARK2N SETDB2 SVOP APBB1 CEBPD ASB1 TRAM2 HIPK2 SF1 ST6GALNAC3 SMG7 STK32B SPATA2L ROPN1L MIER3 INF2 RIPPLY2 RIMS2 LPAR2 ZFP36L1 TPST2 STIM2 B4GALNT4 DNAJB11 FAM168B LEPR RAE1 RASD2 NKD1 TMEM219 YWHAQ CSRP1 LAMP2 TBC1D16 TRDN MCC ACVR1C CAV1 NIPBL KCTD5 TRAF3 TTC17 CGREF1 TUSC3 OPN4 ALCAM RASSF8 WNT9B IPO13 ZNF200 FHL3 TNIP2 PTPRC TGFB3 CPNE5 RAB4B CELF3 CINP RLIG1 KTN1 CDK19 SLC7A11 NCOA5 PTGIS GNA13 CPO ITPKC FIGN YWHAB TRPM6 SCAF1 GABRB3 DAG1 TMEM106B GADD45A PCMTD2 ABCC4 PAN2 OLFML3 DDO CDK17 STT3A CD300A AP1S1 XKR6 GPR26 TPT1 DCHS2 PHYHIP MAL2 TNFRSF8 LRFN4 KSR1 LHFPL5 TNFRSF25 ARL11 EFTUD2 STXBP5L ENOX2 PRKCD SLC4A7 SEMA4A CABYR LRRC2 IL12RB1 RALGPS2 EHD2 CBLL1 IRAK3 CFL2 USP16 ZNF415 PPP4R1 JAKMIP3 RAPGEF6 SPAG9 PPARG DIDO1 APEH XRCC3 PROCA1 CACNA1S SETD7 STXBP6 NCOA1 LSS ZBTB43 ZNF217 RAP2B ZBTB16 KHNYN USP42 FERMT3 KAT2B PRPF8 ROM1 MAP3K9 HNRNPH1 PPP2R1B CD8A EPB41L1 PLCE1 USP54 TMCC2 SHKBP1 NRP1 NHLRC1 JRK ZBTB8A DACT1 SPATA6 RAB3A BATF3 KCNJ8 TFE3 CLEC4A TEX15 APOA1 GPR137 HAUS8 CD46 FOXJ2 TULP3 LRRC57 PTPRN SLC4A10 EIF1AD SLC30A4 LGALS9 SYNGAP1 KLHDC2 PLAA DEAF1 HDAC4 RABGAP1 C5 LTAP1 VPS35 TFDP1 KLHL7 EIF5 ARRB1 MCM6 TOP6BL PPARD GSDMD A4GALT NTRK2 DOK6 AGGF1 FPR3 ARHGEF16 ATF1 KCND3 PIN1 KPNA5 FXYD7 GAL3ST4 EIF2S1 PSMD9 ARFGEF2 DRD1 USP24 RAB9A CHRNB2 TTLL7 EIF4EBP1 C11orf68 SCRG1 RASSF7 FBXL18 MYL9 PLD2 CXCR4 MEI1 GFRA2 RANGAP1 RPRD1A ATP2A3 IQGAP2 AGER RNH1 PRRG1 FBXO27 ZNF497 PNO1 PLA2G4C SEC16A IFI27L1 ACD GPM6B ABCF3 TLN2 NKD2 COL4A2 B3GALT5 SLC4A3 FBXO44 SH3RF2 ZC3H12C CARD8 NACAD STK4 TTLL9 ZNHIT1 PDGFC NANS SIGLEC5 SGK2 ATAD3C TCIRG1 TPM2 SYN2 ATP10A ARHGAP9 TMEM229B GMPR ZC3H14 ESRP1 AMZ2 SPATA22 CRIM1 PCSK4 AK1 GCNT2 PSMD10 WDR76 DDX10 SKP1 VCP LYPD6 CDC42BPB DUOXA1 FSTL5 IMPACT DSC2 TTC23 SKIC2 GARIN5A RASGEF1A LTC4S LRRC27 ARCN1 TBC1D10A IFT74 SULT1C4 KCNMB4 TMUB1 TAL1 SYNPR DEGS2 ANXA6 TMEM63B TSHZ2 SFSWAP ZFHX2 PTPRT MAPKAPK3 ADAMTS10 TNFRSF11B EP400 ZSWIM3 STK24 HCST REXO4 SOAT1 PIERCE1 SOHLH2 ZDHHC8 HIC2 FBN3 ATOX1 ZNF32 UNC93B1 TBX2 CIMIP5 APOC2 PLCH2 TRMT11 SLC18A1 TNFRSF14 RAB40C STRC GRIN2C LMBRD2 GATAD2B MORN5 ARID1A KCNN4 P2RX4 BBS10 BOC ZFAND2A ACYP2 TARBP1 SVEP1 HIGD1C CTNND2 ALK ELK4 MED25 LIN7B FRMPD2 BEND7 EPN2 TNIK CNTN4 ARHGEF25 RASGRP3 VPS26B ADARB1 PRR19 RHOA CYTH3 TBCC PHGDH SAV1 FNBP1L LCN15 BTG4 NAT14 C1orf162 CABIN1 MAP2K2 KDM5C GBP3 SPATA13 SLC26A4 UBE2O KIF25 STRN4 DRC11 MAGEF1 KCNH4 BCL3 POU4F1 IL16 UBAP2L VGF CHST12 SPATA7 SOX9 DPP10 GCK LMAN2L IRGM C9orf85 SPG21 FAM76A SLCO3A1 NPC2 SLC27A5 CSNK1D CABLES2 SSR2 RBBP7 BIVM HECW2 VEGFB DRC10 CLSPN SLC30A3 SCN9A NWD1 CCDC78 HGF TSEN34 PIK3IP1 ZNF420 CCDC15 HES5 PPM1A MAP6D1 PCNT ABR GLIS1 SEC11A NFASC SNRNP70 GRINA DUSP8 TBC1D20 PLRG1 POLR3G GTF3A LMTK1 COLEC12 FBXO10 SCN11A ZMYM2 NAV1 ZFYVE16 CCDC47 PDS5B BTBD3 SPAG17 VSX1 SYT6 PPP1R2 JDP2 CTU2 ATG2B ZNF581 CALHM2 FBXO33 ARL4D MAMSTR MAP3K10 MAP2 CCDC88C GPC4 HHATL ZNF684 BAIAP3 TXLNG CACNG2 KIAA1958 TXNDC16 SDCBP FES ZNF211 CHST9 MDP1 NID1 THYN1 VIM ZBTB1 NGFR PDE4A FER1L5 DOT1L C1orf141 NXPH3 COLQ TDRD3 FAIM2 PEX14 PEX26 PIGN TMBIM6 SYN1 NFATC2 UBTD1 WNT10A CRHR2 TNRC6A FRYL GRB2 CDCA3 ENGASE PRKAR2B F13A1 SLA RBM34 NPAS2 RBX1 TYROBP NDRG1 ENTPD1 CPEB1 BRPF1 MSL2 DEMA1 GCLC FKBP4 NMNAT1 DPYSL2 SIPA1L1 CYP4Z1 VWA1 VPS11 CRTAP ABCG8 ADAMTS14 SNX19 TOB2 DTX1 BLOC1S2 OPRK1 FLNA GIGYF2 GOLGA6L9 FPR1 CRYM FYN KCNK1 SEC24D KIAA1549 MRFAP1 SPMIP8 PML FLRT1 GABRA4 ADAM23 KLHL11 SLC37A1 ABI2 GAPDH QPCT PCYOX1L HECW1 PRRG3 DCAF12 PTCRA MAP3K6 CGRRF1 FNDC3B CASZ1 ZNF175 CDK5R1 GPKOW DPCD TSLIG1 ANXA11 CMKLR1 FAM178B SLC12A9 TNFAIP8 REP15 KCNH6 EAF2 ATF7 URM1 CBY1 IRAK2 PLXDC1 GAL3ST1 DIRAS3 NEK10 MAP3K8 B3GNT2 PHF11 POU6F2 NT5C1A DFFA SPATA4 TOR1B CYB5D2 DNM2 DBNL PTGES3 SYCP2 CHRM1 TXNIP SLC8A1 TRA2B RHOBTB2 CTDSPL MAT2B PPP1CC MYADM GALK1 MLLT6 TRIM29 GLT1D1 KIF3A TTC33 USP43 CHLSN RASA4 NBPF1 MYO3B FOXK2 PKD2L2 DNAI2 RUNX1T1 FAM117A MLF2 PIGS DCLK2 CCNC SNURF CHD9 ISYNA1 RSPH3 YKT6 RAP1A ULK3 RBP1 NUDT16L1 WDR77 RNF25 AP3D1 CDH13 GMFB IFIT5 LIPC NTN5 PRKD3 CKAP4 STK3 ANKRD7 ASXL1 CACNA1C ATP2B1 NANOS3 LRRTM2 FARSA FGD5 VSTM2B TNFRSF6B FBXW10B LRRN2 AGPAT1 CITED2 PMVK AGFG2 STMN4 PSMA1 NT5E CIDEB FDFT1 SYT12 INA TMEM229A GALNT10 PEX6 TUBA1A RRAS2 NPL NUP107 NANOG DERA ELOVL3 PHF21A AIF1 KIRREL2 ILF3 LATS2 ERCC5 RAB3IL1 ZNF672 PARP4 TSC1 ZNF579 DGKE SMURF1 ADORA1 PRPF39 TMCC3 CKAP5 ZFPM2 TRIM3 CHRM3 ANTXR1 B4GALT6 ST6GALNAC4 RUNDC1 USP36 RNF185 ZDHHC1 NUDT18 RNF157 CDC34 SHOC2 SLFN5 JAK2 INSIG1 NBPF10 NACC2 ABI1 TDRD1 TJP2 MT1G HS1BP3 CYB5R2 HAP1 DLEC1 CYP4A11 GAD2 PRCD WDR31 CCDC117 CNTN3 MORN3 CPXM2 PPIB PLEKHA1 KLHL10 ANKRD22 ZNF273 SCN7A SERP2 ASPHD2 USP15 ATP6V0E1 DDT C6orf62 DSG3 PRKRA AQP9 SYT16 CDH8 CDK2AP1 EML1 SRSF5 YIPF2 FAM3C MBD6 ANO4 ANKRD55 NLRC3 HIP1 AKT3 APPL2 SRRM5 TMEM9 CYTH4 FOXN3 CDC14B COMMD5 FBXO46 USP37 BRD9 CIAO1 PDIA3 ECE2 KEAP1 MTSS1 CNPY3 AMFR ASNS GALR1 SULF1 GAL3ST2 HSPA2 VRK2 ARHGEF26 DCAF15 TAS2R14 ARL15 STK33 CORO6 CDON KCNK10 NLRC5 DLK2 RECK TRAPPC10 DMKN EWSR1 B4GALT1 C1GALT1 SPIB DCTN3 MYO1D CUL7 NUMBL SNTA1 HSPBP1 PRRX1 ZC4H2 GOSR1 BTG2 TOP2B MND1 RRP7A CFAP68 TTC21A PTGER3 TBX6 PRRT1 PRKAA2 PFKM UBE2D4 HIVEP1 MMS19 SPN CST3 PRKCB ORMDL2 EIF4A1 STK17B CES3 RFC1 POLDIP3 DPH3 CEP152 DRP2 ZNF214 YAF2 ANKRD13A ZNF394 MPP3 SAMHD1 ATP11C BANK1 SNRNP200 FNIP1 WDR82 SYT3 TMEM171 PCSK2 PRPF38B ZDHHC3 CELA2B JTB HAMP ZNF562 MORN4 CDH26 DGKB MXRA7 EHMT2 LGI1 QSER1 DENND3 LRP5 KIAA1671 POMGNT1 AKT1 DDX42 DTNA XBP1 CAPN9 UBE2T CRB1 B4GALT2 ATP9A ZNF215 ZNF609 ARHGAP32 FOLH1 TBC1D4 CPSF7 TMC2 SPRED1 TMED3 LRP6 ADPRH HNRNPR IGFBP3 CCDC134 ATP6V1G1 SHF NGF ASNSD1 NLRP2 BLVRA PLK2 PRLHR PEMT SLCO2B1 TNC C1D PELI2 MAN2A1 GUCY1A2 GRIK1 NUAK2 ZBTB25 TNFRSF18 ATXN7L3 TYW2 MEGF8 MAPK7 OS9 DTX3L TSSC4 ATP1A4 LYPD5 LRRC1 FGF9 EED SCHIP1 C4BPB RHOH HMGN2 RBMS1 C11orf87 OAF PACSIN2 HPS1 OTUD3 PPEF1 NRG4 BARX2 ERH C12orf42 SLC16A3 NAA38 SATB2 IGSF5 ATP2B2 A1BG CLDN16 DNAJC1 ZNF320 CTNNA1 TBCD N4BP2 EML3 CRYBB3 CEP192 SLFN11 OSTM1 UBE2G1 ADCY2 USP28 MANBAL PUF60 FANCM DNM1 CRTC3 S1PR2 DDX50 ZNF525 ERCC1 CAPN8 SNX1 PARP10 TICAM2 GAB2 NRAP PYGB PDE6B ENC1 MMP16 CHEK2 CSF3R ZFYVE1 QTGAL SORBS3 PRNP ST3GAL4 ATP1B2 DEF8 SLC41A3 CYBA SECISBP2L KIF23 SENP1 RAB6B SCMH1 NDFIP2 HINFP MRAP2 ITM2B CSNK2A2 MNAT1 IRF8 DYNC1LI1 SLIT1 STRAP SPNS2 CCDC106 DENND5B SRGAP3 HK2 FAM133B BRF2 CNGB1 RPP14 LGALS3BP GLT8D1 SEC14L5 FKBP2 GPHRA CAMLG SLC6A13 NLGN3 PLEKHA3 C21orf58 CDH22 MYRIP CPD FARP2 PACS1 DDR1 ZNF260 LCP1 HMSD RALGAPB SOX6 PHYHD1 EDNRB ZNF621 P2RX5 RGS9 SLC9A2 CHIC2 BICC1 LIPE GFPT1 CBL ZNF700 CCNI LCORL SIRAL2 WASF3 TRIM26 MYL12A SLC33A2 SLC16A8 ZNF627 FMN2 PRDM8 FGD3 RFTN1 SETBP1 DECR2 ST13 HTRA4 OLFM3 AKAP11 ZNF212 TEX264 SLC38A9 NT5C WFDC3 KCTD21 CAMKK2 SNX13 PMEPA1 NAP1L1 RCN1 RPTOR COL5A3 TIGD4 GYG2 TMEM18 TRIM6 OTUD6B CFL1 ZNF423 DAPK2 TIGD1 CRYGA ZNF573 BRI3BP SBF1 SERPINB6 ISG20L2 HSD11B2 PGCKA1 ARRDC3 WDR87 TRMT112 PSCA GLYR1 TIAM1 LMTK2 CUBN GHDC BMPER FAM78B CTTN DPP8 ZNF619 HAUS3 SGSM2 TOM1 PDLIM3 CAMK2N2 ARHGAP26 PPARA MEF2A MXD4 ZCCHC2 COBL DNAJC6 SEC14L1 KIF6 EIF3K RILPL2 ADAM11 ACOT1 SNX32 VPS4B XKR4 TMOD3 ZNF765 PI4K2B NUDT16 CKAP2L NAV3 SLC6A16 SPDYA MDC1 SYT9 TEC ITPR2 IPCEF1 SNX17 MED4 MDGA1 MPPED2 SPDEF RRBP1 GNGT2 CELSR1 ENHO DNASE2 SON PSME4 SGCE ALDH1A3 ZNF34 UNC45A PCBP4 RFX7 PITPNM2 SLC35B4 ARHGEF11 APRT CHGA NR2C2AP EYA3 LYPD6B DALRD3 PALM AKAP7 KCTD15 PACS2 PLTP APOD ZNF804B KCNA3 ST6GALNAC6 CHRNA4 RASA2 RASAL3 MYOT DPYSL4 SMAD1 TRAF3IP3 ZNF467 CLEC2D PGLS PDIA2 FBN2 ZIM2 GIPC1 FBXO39 HUNK DOC2A SLC15A2 DCP1B VDR RALY LRIG1 ABCA8 RND2 FIBIN MGAT3 HEPH PDZD9 ZNF276 ABCC8 USP51 BMP8B SLC4A1AP KCNQ4 YWHAZ ORAI1 NOS1 NAB2 ITGAV DIRAS2 HIPK4 CYP3A5 GEMIN5 TUFT1 MKNK1 CLASP2 HTATSF1 MYOM1 PSMD5 BAP1 CD68 NRP2 CTSS PARD3B GSTO1 PPP2R5C NMU RNF125 POLR2E MYO7B SRRM1 C21orf91 C2orf68 CLSTN2 ZRSR2 SEC63 CD151 SSH1 PRMT5 KCNJ12 ARHGAP10 ESR1 GSS PCF11 HAPLN4 IL1RAPL1 HYI PRR16 THBS4 BEND5 ALKBH6 EIF3I MRFAP1L1 FBXO31 PSMD12 LEO1 SLC2A9 RTN1 COL4A1 RASSF2 SEMA5B ERP29 COPS6 KCNB2 TCF20 FBXL22 CSAD TANC2 HTRA1 ARHGAP21 SLC44A3 SNRNP35 TUBB2A PLCB1 MTUS1 BHLHE41 SSU72 PCDH8 FBLL1 RGS6 MED29 AGTPBP1 NME5 PLCL1 ANAPC1 CHST6 PSIP1 VPS54 CMTM7 ATP11A SFTPC TMEM86A CDHR2 CYP46A1 BRSK1 ALG14 BAG4 ZMYND11 SLC2A5 CLASRP USP5 WDR74 PPP1R15B UGGT1 AGBL3 TFEC DNAJA4 KCNG3 PLEKHO1 RFWD3 ITPRIPL2 PRKAG2 RANBP10 PLEKHA6 NPM2 ATL1 CALY PDZD8 UBLCP1 PGBD1 DYNLRB2 DUSP1 CCKBR CLDN12 HES6 TMEM156 CSF1R CAPG RAB35 RGS17 CYBRD1 EEIG2 TCTN1 KDM4B SLC13A5 CHST15 MAP1LC3B2 COPS2 NDE1 THRAP3 PTTG1IP DOC2B RAB36 KCNH7 ADAM17 TMEM176B TAF5L ACOX3 TRIM65 UHRF2 ADAM9 PALM3 CD164 CDK9 MKS1 PPWD1 AEBP2 TNFAIP2 TNPO1 KCNJ11 NEUROD1 C5AR1 COL16A1 ITGB3 SIK3 PCDHGA7 DHCR24 ZDHHC19 PCMT1 SPTBN1 PAQR7 EMP2 ZBTB48 COPE ACBD7 SAT2 GSTA4 SH3BP1 CC2D1A THAP11 BMP7 STK32A OLFML2A FAM131A CEACAM21 GRN MBP NRXN1 MT1E TTPA TSC2 ZNG1B RIT1 SH2D3C TCF12 NF1 CD244 KLC2 NCAPH2 PDIK1L ETS1 GRM4 CSNK1G1 RTN2 GOLGB1 DOK4 NUP160 FAM167A SLC67A1 FAF2 ZNF664 NTSR1 ZNF662 UBXN6 PLEKHG4B PPP5C IQCJ CBX6 LYPD1 YJEFN3 LAMA1 WIPF1 RNF180 PSMG1 UTRN DYSF SLC5A11 THOC1 EID2B STXBP2 KCTD12 MED16 CDC50A PIK3AP1 ACTL6B RDX CDK5R2 POLD1 PRUNE2 OPLAH HRH2 KLF9 GPR83 SLC6A8 ARHGEF17 AKTIP C9orf43 RBPJ RBBP4 SMOC2 SORCS2 RBM38 FAM131B CASP4 RFFL KCNA2 PDE6A TMEM59 GAS6 SUN1 STON2 TNR LRFN5 FRMD4A ARHGAP8 EPHA6 PIGQ SCD MXRA8 FAIM PRAM1 CRYBB1 PTDSS2 FAR2 TUSC2 STARD3 RGS7BP PTPN6 PAOX SYMPK TMC6 AS3MT IQSEC2 MFAP3 KRI1 GDAP1L1 ELMOD3 TECPR2 CSNK1A1 FERRY3 F2RL1 AEBP1 EPM2AIP1 HEATR6 NRCAM ZNF778 RIGI CDKL3 ITGA8 POLR3F ACAP2 MATCAP2 FRMD3 LCA5L CA7 TMEM130 CEP68 GNAS DAPK3 GJC1 SLK DISP1 TRIL CORO1C CIT SNPH ST8SIA3 PNMA3 IRAK1 NCLN DPEP2 IGFBP7 DBP RESP18 TRIM56 LRP2 GLI1 RAB13 NRG3 IGSF3 IL20RA KCNQ5 MYBBP1A SH3TC1 CAMTA1 ENG ERN1 PHTF1 APOBEC3C RALGAPA2 TOB1 ITGB4 ANK3 PRPS1 MOBP RFC3 MPI ANAPC11 DNAJC10 CCDC74B EGFR ROBO2 CLXN ST3GAL6 NINJ1 NUMB KLF15 SEMA3A ALG3 DCDC2 AIG1 LRTM2 ATP8A2 REEP1 GZF1 KCNIP2 PHF12 SMARCC2 RB1 ATP8B1 MGST2 L3MBTL1 NSD1 VWC2L ATP1B3 SERINC3 IRF3 PRKCG ARRB2 FXYD4 STK17A SHPK CTDSP1 SMARCA4 LRRC4C PSD ABLIM1 SS18L2 TOLLIP HTT CLIP3 ARHGAP25 AP4M1 MFSD6 NUB1 USH1C TSC22D1 CHL1 GREB1L ARAP2 KCNV2 MAN1A1 LIX1 NUCB2 ZNF441 INTS1 PTPRE RHCG SOX10 BST2 CHMP6 ANLN NEIL2 GALNT3 ZBED5 PSMA2 THSD1 TGIF2 LDB1 KLHL36 TMEM47 USP48 TAF15 FBXW4 SLC27A3 HCFC1R1 OTUD5 DPT USP44 SHD HSBP1 SNX18 MPP4 URGCP TCEAL4 AP2S1 RELB YBX2 TRIM11 SENP5 BSCL2 MT1A SLC15A5 HSP90AB1 EPHA2 POMT1 CHKB LMF2 SAP25 TP53RK KIF1C AHSA1 ANKRD33B NT5C2 TLK1 FADS3 ELOVL2 TLR6 KLC1 CSPP1 PRSS48 MS4A6A LIMCH1 UACA CENPT BACE1 XKR8 PMS2 DBN1 GIPC2 EPCIP SPECC1L GNA15 MAPK11 GBP7 ARAF CNTN5 FAM90A1 STAM2 PPP1R10 SETX RXRG DLG1 VAV3 RSPRY1 CADM4 CAMTA2 CARD11 NRGN IFI16 KLF16 OSBPL3 PRSS27 JUP DBNDD2 TRIM8 ZNF500 COL8A2 L1CAM ABCA1 SGSM1 CACNA2D1 MCTS1 SPCS1 FBXL7 EI24 CATSPER2 ZNF160 SRP68 FZD8 ELK1 NLGN1 VAPA TIAL1 CCR1 RTN4 TSPAN33 FNTA ZNF589 FBXL20 SALL1 WFDC1 LMO4 MOGAT1 SP2 GTF2F1 MBD1 STX10 TMEM198 MKKS VCF1 NFIA TPPP3 NEO1 AMH TLR10 AIDA OGFOD2 KDELR1 ASAP1 ZFP36 MAP4K4 PAPSS2 PKD1 GSN NR1H2 ZNF283 FUT8 LDLRAP1 DCTN2 ZNF707 XPR1 CCDC25 MX2 STRADA ARHGAP5 CD9 TANC1 LSM7 RIC8A AXIN2 FGD2 DAO TCF7L1 BCR LMO2 HSD17B14 SSX2IP DKK2 ACSL4 CXXC1 NCAPG2 THUMPD1 TMEM38A MAN1B1 NEFL VAMP8 APH1A EPB41 EIF3D WWOX LDB3 FGF11 HEYL HDAC2 TNPO3 TPBG MGRN1 PIGC MLC1 PIP5K1A RBMXL1 OLIG2 UBE4B WFDC2 NIN LILRA1 HS3ST1 RSPO2 PDE1B NKAP SOCS5 PIP4K2A HOMER3 NOVA2 EFHD2 RANBP6
